Paper: PMC9853064 (part 11 of 11)
Source: Rummagene, which extracts columns of genes from supplementary tables. Genes are given as human symbols even where the study used another organism, and not in the table's order.

Column: DataSheet_8.xlsx-c3_c2-gene; DataSheet_8.xlsx-c2_c3-gene
Caption: alarmin, alongside XDH, described to promote NLRP3 inflammasome activation (54). ( Figure 4B and **Supplementary File 8**)  Click here for additional data file
Genes (1355): A2M, AAMP, ABCA6, ABHD6, ABRACL, ACAT1, ACLY, ACP2, ACSS3, ACTG1, ACTN1, ACTR3, ACVRL1, ADA, ADA2, ADAM10, ADAM8, ADAMTS2, ADD1, ADGRE5, ADGRG5, ADH5, ADK, ADORA2A, ADSS2, AGFG2, AGGF1, AGTRAP, AHI1, AIF1, AKAP7, AKIRIN1, ALAS1, ALDH9A1, ALDOA, ALDOC, ALYREF, AMDHD2, ANAPC11, ANAPC13, ANKRD12, ANKRD26, ANKRD37, ANP32A, ANP32B, ANP32E, ANXA1, ANXA3, ANXA6, AOAH, AP2B1, AP3B1, AP3S1, APBB1IP, APEX1, APOL3, APPL1, ARF3, ARHGAP12, ARHGAP18, ARHGAP25, ARHGAP5, ARHGDIB, ARHGEF10L, ARID1A, ARID5A, ARL14EP, ARL2, ARL4A, ARPC2, ARPC3, ARPC4, ARPC5, ARRB2, ARRDC2, ARRDC3, ARRDC4, ARSA, ARSB, ASAH1, ASB2, ASRGL1, ATF3, ATG3, ATOX1, ATP10D, ATP13A2, ATP13A3, ATP1A1, ATP1B1, ATP1B3, ATP2A3, ATP5F1E, ATP5MC2, ATP5PB, ATP6AP1, ATP6V0A1, ATP6V0B, ATP6V0E1, ATP6V1A, ATP6V1B2, ATP6V1E1, ATP7A, ATRAID, ATRIP, ATRX, ATXN10, AZI2, B2M, B3GALT2, BANF1, BANK1, BASP1, BATF2, BATF3, BAZ1A, BAZ2A, BCL2A1, BCL2L11, BCL2L15, BCL6, BCL7C, BDP1, BFSP2, BIN1, BIN2, BLOC1S2, BLOC1S6, BLVRB, BNIP2, BNIP3L, BPI, BRI3, BRI3BP, BSDC1, BTF3, BTG1, BTG3, BUD23, C1QA, C1QB, C1QBP, C1QC, C1R, C2, C2CD2L, C3, C3AR1, C5AR1, CAB39, CALCOCO2, CALHM6, CALM1, CALM2, CALM3, CALR, CALU, CAMK2G, CANX, CAP1, CAPG, CAPN2, CAPNS1, CAPZA2, CARD11, CASP4, CASP6, CASS4, CBX5, CCDC107, CCDC32, CCDC6, CCDC88A, CCDC88B, CCDC88C, CCND1, CCND2, CCNG1, CCNI, CCPG1, CCR1, CCRL2, CCSER1, CCT2, CCT3, CCT4, CCT5, CCT6A, CCT7, CD14, CD180, CD1B, CD1D, CD1E, CD22, CD274, CD2AP, CD300A, CD300H, CD300LB, CD302, CD37, CD38, CD44, CD46, CD47, CD48, CD5, CD53, CD55, CD68, CD72, CD74, CD81, CD82, CD83, CD99, CDC42EP4, CDC42SE2, CDC50A, CDH10, CDK2AP2, CDKN1A, CDKN1B, CDV3, CEACAM1, CEBPD, CENPS, CERS2, CETN2, CETN3, CFAP36, CFD, CFL1, CFP, CHCHD10, CHCHD2, CHCHD5, CHD1, CHD3, CHD4, CHD7, CHD9, CHI3L1, CHRDL1, CHURC1, CIAO2A, CISD2, CISH, CKB, CLCN7, CLDN1, CLDND1, CLEC10A, CLEC12A, CLEC4A, CLEC4D, CLEC4E, CLEC6A, CLEC7A, CLIC1, CLIP1, CLN3, CMAS, CMBL, CMC2, CNBP, CNDP2, CNIH1, CNIH4, CNN2, CNRIP1, COA6, COLGALT1, COMMD1, COMMD9, COPG2, CORO1A, CORO1C, COTL1, COX4I1, COX5B, COX6A1, COX8A, COXFA4, CPEB4, CREB5, CREBRF, CREG1, CRIM1, CRIP1, CSF1, CSF1R, CSF3R, CSNK1A1, CSNK1G3, CSRP1, CST3, CTBP2, CTDSP2, CTNNA1, CTSA, CTSB, CTSC, CTSD, CTSF, CTSH, CTSS, CTSZ, CUEDC2, CUX1, CXCL10, CXCL16, CXCL9, CXCR4, CYBA, CYBB, CYFIP2, CYP4V2, CYP51A1, CYRIA, CYRIB, DAGLB, DAPP1, DARS1, DAZAP2, DDT, DDX21, DDX24, DDX5, DEGS1, DENND10, DENND5B, DERL3, DGKA, DHRS3, DIPK1A, DKC1, DLL3, DNAJC1, DNAJC10, DNASE1L3, DNASE2, DNMBP, DNMT1, DOCK10, DOCK2, DOCK8, DOK2, DOK3, DOP1B, DPP7, DPY30, DPYD, DPYSL2, DRAM1, DRC10, DRG1, DUSP1, DUSP2, DUSP6, DUT, DYNC1LI1, DYNLL2, DYSF, EBI3, ECE1, EEF1A1, EEF1B2, EEF1D, EEF1G, EEF2, EGLN1, EHD4, EHF, EID1, EIF2AK4, EIF2S3, EIF3A, EIF3E, EIF3F, EIF3G, EIF3H, EIF3K, EIF3L, EIF3M, EIF4B, EIF4EBP1, EIF4G3, EIF5A, ELL2, ELMO1, ELMO2, EMD, EMILIN2, EMP3, ENO3, ENPP5, EOGT, EPB41, EPB41L2, EPB41L3, EPC1, EPRS1, EPSTI1, ERH, ESD, ESYT1, ETS2, ETV1, ETV2, ETV6, EVA1B, EXOC6, EYA3, F13A1, F2RL2, F5, FAM111B, FAM167A, FAM241B, FAS, FASN, FAU, FBL, FBXL5, FBXW11, FCER1A, FCER1G, FCGR3A, FCHO1, FCHO2, FCN1, FDX1, FGD2, FGL2, FGR, FHL3, FHOD1, FKBP11, FKBP2, FKBP5, FLOT2, FLT3, FMR1, FNBP1, FNDC3A, FNDC3B, FOLR2, FOS, FRMD4A, FTH1, FTL, FUCA1, FUS, FXYD5, FXYD6, FYB1, G3BP1, GAB1, GABARAP, GABARAPL1, GABARAPL2, GADD45B, GALNT2, GALNT3, GAPDH, GAPT, GAS7, GBP4, GBP5, GDA, GDI2, GGA2, GGT5, GIMAP8, GLB1, GLIPR2, GLRX3, GLS, GLTP, GLUL, GMDS, GMPS, GNG11, GNG5, GNG7, GNPTAB, GNS, GOLGA7, GPBAR1, GPI, GPR171, GPR183, GPX1, GRAMD1C, GRB2, GRINA, GRN, GSAP, GSN, GSPT1, GSR, GSTP1, GSTT1, GTF2A2, GTF2I, GTF3C1, H2AJ, H2AZ1, H2AZ2, H2BC3, H3-3A, H3-3B, HAVCR2, HBP1, HCK, HCLS1, HDGF, HEBP1, HERC5, HES1, HHEX, HIBADH, HIKESHI, HINT1, HINT2, HK1, HLTF, HMGA1, HMGB1, HMGB2, HMGCR, HMGCS1, HMGN1, HMOX1, HNMT, HNRNPA1, HNRNPA3, HNRNPAB, HNRNPDL, HNRNPUL2, HSBP1, HSD17B11, HSD17B4, HSH2D, HSP90AB1, HSP90B1, HSPA14, HSPA1A, HSPA6, HSPB1, IAH1, ID2, IDO1, IER3, IER3IP1, IER5L, IFI27, IFI27L2, IFI30, IFIT1, IFIT2, IFIT3, IFITM3, IFNAR1, IFNAR2, IFNGR1, IFT27, IGF2R, IGSF6, IGSF8, IKBKE, IL10RA, IL10RB, IL13RA1, IL15, IL16, IL18, IL1B, IL1R1, IL1RN, IL27, IL2RG, IL6R, ILK, IMPA1, IMPDH2, INPP5F, IQCC, IRAK2, IRF1, IRF2, ISCA1, ISCU, ISG15, IST1, ITCH, ITGAD, ITGAL, ITGAM, ITGB1, ITGB2, ITGB7, ITM2B, ITM2C, ITSN1, IVNS1ABP, JADE2, JAK2, JDP2, JPT1, JUN, JUNB, KARS1, KCNK17, KCNK6, KCNT1, KCTD11, KCTD20, KDELR1, KDM6B, KIF2A, KLHL24, KLHL8, KMT2E, KNOP1, KRAS, LACTB, LAMP1, LAMP2, LAMP3, LAMTOR1, LAMTOR3, LAP3, LAPTM4A, LAPTM5, LASP1, LAT2, LBH, LBR, LCP1, LCP2, LDHB, LDLR, LFNG, LGALS1, LGALS3, LGALS3BP, LGALS8, LGALS9, LGMN, LILRA4, LIMA1, LIMD2, LIMK1, LIPA, LITAF, LMNB1, LMTK2, LRATD2, LRBA, LRP1, LRP10, LRRC1, LRRC25, LRRC8D, LRRFIP1, LRRFIP2, LRRK1, LRRK2, LSM3, LSM5, LSP1, LTB4R, LY75, LY96, LYN, LYSMD1, LYZ, M6PR, MACROH2A1, MAN2B1, MAOA, MAP1LC3A, MAP2, MAP3K14, MAP3K3, MAP3K8, MAP4K1, MAP7D1, MAPKAPK3, MAPRE2, MARCKSL1, MAT2B, MATK, MBIP, MBNL1, MBNL2, MBOAT1, MCFD2, MCTS1, MCUB, MEF2A, MERTK, METTL9, MFNG, MFSD1, MGST1, MIA3, MICAL1, MICU1, MIF, MILR1, MITF, MKNK1, MKNK2, MLEC, MLXIP, MMP14, MOCS1, MPP1, MS4A7, MS4A8, MSR1, MT-CO1, MT-ND1, MT-ND5, MT2A, MTHFD1, MTHFD2, MTSS1, MX1, MX2, MXI1, MYBPC2, MYCBP, MYCBP2, MYCL, MYD88, MYH9, MYL12A, MYL9, MYO1C, MYO9A, MYOF, N4BP2, N4BP2L1, NAAA, NACA, NAGA, NAGLU, NAIP, NAP1L1, NAP1L4, NAV3, NBR1, NCALD, NCEH1, NCF1, NCF2, NCF4, NCK1, NCOA4, NCOR2, NCSTN, NDRG1, NDUFA1, NDUFA3, NDUFB1, NDUFS2, NDUFS5, NDUFS7, NDUFV2, NEDD9, NET1, NEURL1, NFAM1, NFE2L1, NFE2L2, NFE2L3, NHERF1, NHP2, NIBAN1, NIFK, NINJ1, NKG7, NKTR, NLRP3, NME2, NMI, NMT1, NOAZFP, NOD2, NONO, NOP56, NOP58, NPAS2, NPC2, NPHP1, NPM1, NR1H3, NRN1, NRP1, NSA2, NSMCE1, NT5C, NT5C2, NTAN1, NUB1, NUCKS1, NUCLEOLIN, NUDC, NUDT7, NUP210, NUPR1, NXT2, OCIAD2, ODC1, OLR1, OPTN, ORAI1, OSBPL8, OSTM1, OTULINL, P2RY10, P2RY6, P4HA1, P4HB, PA2G4, PABPC1, PABPC4, PAFAH1B3, PAGR1, PAICS, PAIP1, PAK1, PALM2AKAP2, PAM, PAN3, PARK7, PARM1, PARP1, PARP8, PARVG, PBRM1, PCBP2, PCDHAC2, PCNA, PDE3B, PDE4B, PDIA3, PDIA5, PDIA6, PDK4, PDLIM2, PDXK, PDXP, PEAK1, PEBP1, PECAM1, PEPD, PET100, PFDN4, PFDN5, PFKFB3, PFKP, PGD, PGK1, PGS1, PHB1, PHIP, PHPT1, PHYHD1, PIGY, PIK3CA, PILRA, PIM3, PIN1, PIP4K2A, PKIB, PLA2G4A, PLAC8, PLAU, PLBD1, PLBD2, PLD3, PLD4, PLEKHA5, PLEKHB2, PLEKHO1, PLEKHO2, PLIN2, PLSCR2, PML, PNISR, PNN, POLR2E, POLR2G, POMP, POP7, PPA1, PPFIBP1, PPIA, PPIB, PPM1D, PPP1R14A, PPP1R14B, PPP1R15A, PPP1R16B, PPP1R9A, PPT1, PPT2, PRAM1, PRCP, PRDM1, PRDX1, PRDX2, PRDX4, PRDX5, PREB, PRKCD, PRMT1, PRODH, PRP4K, PRPF38B, PRPS1, PRR13, PRR5L, PSAP, PSEN1, PSIP1, PSMA6, PSMA7, PSMG4, PSTPIP1, PSTPIP2, PTAFR, PTGDR2, PTGER4, PTK2B, PTMS, PTP4A2, PTPN12, PTPN18, PTPN22, PTPRC, PTPRJ, PTRHD1, PWP1, PXDC1, PYCARD, QKI, RAB1A, RAB20, RAB5A, RAB5C, RAB7B, RAB9A, RAC2, RACK1, RAF1, RALGAPA1, RALY, RAMP2, RAN, RANBP1, RAP2B, RARA, RASA3, RASAL2, RASGEF1B, RASGRP4, RBBP7, RBCK1, RBM3, RBM47, RBX1, RCN1, REEP3, REEP5, RENBP, RESF1, RETN, REX1BD, REXO2, RGS19, RHBDF2, RHOF, RHOG, RHOQ, RIDA, RIGI, RILPL2, RIN3, RINL, RNASE4, RNASE6, RNASEH2C, RNASEL, RNASET2, RNF114, RNF13, RNF149, RNF181, RNF19B, RNF44, RNH1, RPA3, RPIA, RRAGC, RTRAF, RWDD1, RWDD4, RXRA, RYBP, S100A10, S100A11, S100A12, S100A4, S100A8, S100A9, SAMSN1, SAP18, SAP30, SARAF, SAT1, SCAP, SCARB1, SCARB2, SCIMP, SCIN, SCP2, SCPEP1, SDC4, SDCBP, SDF2L1, SDF4, SDHAF2, SDHB, SDHD, SEC61B, SEC62, SELENON, SELENOP, SELL, SELPLG, SEM1, SEMA4A, SEMA4D, SEPTIN6, SEPTIN7, SERBP1, SERF2, SERINC1, SET, SGK1, SGK3, SGMS1, SGSH, SH2D1B, SH3BP1, SH3GLB1, SHISA5, SHTN1, SIGLEC1, SIPA1, SIRPA, SIRPB1, SKAP2, SLA, SLBP, SLC11A1, SLC15A3, SLC16A1, SLC1A4, SLC20A1, SLC25A13, SLC25A19, SLC25A39, SLC25A4, SLC25A6, SLC2A6, SLC31A2, SLC35G1, SLC38A2, SLC39A10, SLC43A2, SLC44A2, SLC46A2, SLC4A7, SLC66A1, SLC66A2, SLC7A7, SLTM, SMAP1, SMAP2, SMARCB1, SMARCC1, SMC3, SMCHD1, SMCO4, SMIM3, SMS, SNRPD1, SNRPD2, SNRPF, SNRPG, SNRPN, SNU13, SNX10, SNX17, SNX2, SNX24, SNX3, SOAT1, SOD2, SORL1, SP110, SP140L, SPAG9, SPART, SPG21, SPINT2, SPTLC1, SPTLC2, SPTSSA, SQLE, SQOR, SQSTM1, SRGN, SRI, SRP14, SRSF11, SRSF2, SSR2, SSR4, SSRP1, SSU72, ST3GAL2, ST6GAL1, ST8SIA1, STAB1, STARD3NL, STAT1, STAU1, STEAP3, STING1, STK17A, STK38, STOM, STX11, STX2, STX3, STX7, SUCLG1, SUCNR1, SULF2, SULT1A1, SUMO2, SUSD6, SVBP, SYNE2, SYNGR2, SYS1, TACC1, TAGLN2, TALDO1, TAOK3, TAP1, TAPBP, TARDBP, TARS1, TAX1BP1, TBC1D10C, TBC1D9, TBCA, TBXAS1, TCF7L2, TCIRG1, TCN2, TCP1, TENT5A, TESK1, TET2, TEX12, TFDP2, TFE3, TFEC, TGFBI, THRAP3, TIFAB, TIMCC, TIMD4, TIMP2, TIPE2, TK1, TKT, TLE4, TLR3, TLR4, TLR7, TM9SF4, TMA7, TMBIM1, TMBIM4, TMBIM6, TMCO1, TMEM109, TMEM126A, TMEM131, TMEM140, TMEM14C, TMEM156, TMEM160, TMEM184B, TMEM50A, TMEM51, TMEM59, TMEM68, TMEM86A, TMEM9B, TMSB4X, TNFAIP3, TNFRSF10D, TNFRSF13C, TNFRSF1A, TNFRSF1B, TNFSF10, TNFSF13, TNFSF13B, TNIP1, TOMM22, TOMM6, TOMM7, TOP1, TPK1, TPM3, TPM4, TPP1, TRAF1, TRAFD1, TRAPPC3, TRAPPC5, TREM1, TREM2, TREML2, TRIB1, TRIM28, TRIM47, TRIM65, TRIO, TRMT112, TSC22D1, TSC22D2, TSC22D3, TSPAN13, TSPAN3, TSPO, TSTD1, TTYH3, TUBA1A, TUBA1B, TUBB, TUBB4A, TUT7, TXNIP, TXNRD1, TYK2, TYROBP, U2SURP, UBA52, UBC, UBD, UBE2D1, UBE2E1, UBE2G1, UBE2L6, UBE2N, UBE2S, UBE2V1, UBL3, UBL4A, UBN1, UBQLN4, UBXN8, UCHL3, UCP2, UFC1, UGCG, UNC119, UQCC2, UQCR10, UQCR11, UQCRB, USP22, UTP14A, UTRN, UXT, VAMP5, VASH1, VAV1, VCAN, VCL, VCP, VIM, VMP1, VNN2, VPS4B, VRK1, VSIG10L, VSIR, VSTM1, VTI1B, WARS1, WASF2, WBP2, WDFY4, WDR43, WLS, WNK1, WSB1, WWC2, WWP1, XAF1, XDH, XRCC5, XXYLT1, YBEY, YBX1, YIF1B, YPEL3, YWHAB, YWHAE, YWHAH, YWHAZ, ZBP1, ZBTB18, ZC3H10, ZC3H18, ZDHHC20, ZEB1, ZEB2, ZFP36, ZFP36L1, ZFP36L2, ZFYVE21, ZMYND8, ZNF22, ZNF362, ZNF366, ZNF385A, ZNF800, ZNRF1, ZYX

Column: DataSheet_4.xlsx-c5_c9-gene; DataSheet_4.xlsx-c9_c5-gene
Caption: and c9 differed in the expression of various immune-relevant genes ( Figure 2D and **Supplementary File 4**)  Click here for additional data file
Genes (927): AAMP, ABCF1, ABR, ABRACL, ACAT2, ACIN1, ACSL5, ACTN1, ACTR3, ADAM9, AHCY, AHCYL2, AHI1, AIF1, AK2, AK7, AKAP13, AKAP9, ALDOC, ALKBH7, ANAPC11, ANKRD11, ANKRD17, ANKRD37, ANP32A, ANP32B, ANXA2, ANXA3, ANXA6, AOAH, AP3B1, APEX1, APOBEC3H, APOE, APPL1, ARAF, ARGLU1, ARHGAP1, ARHGAP30, ARHGEF10L, ARHGEF2, ARID4A, ARL2, ARRDC3, ASB2, ATF3, ATF7IP, ATG4D, ATOX1, ATP1B1, ATP5F1A, ATP5F1B, ATP5F1C, ATP5F1D, ATP5F1E, ATP5IF1, ATP5MC2, ATP5MC3, ATP5ME, ATP5MF, ATP5MG, ATP5MJ, ATP5MK, ATP5PB, ATP5PD, ATP5PO, ATP6AP1, ATP6V1B2, ATP6V1C1, ATP6V1E1, ATRX, B2M, B3GNT5, B4GALT1, BASP1, BATF3, BAZ2B, BCL3, BCLAF1, BDP1, BEND5, BFSP2, BHLHE40, BIN1, BIN2, BIRC3, BOLA3, BPTF, BRD7, BRI3BP, BRWD1, BTF3, BTG2, BUD31, BZW1, C1GALT1, C1QBP, CALHM6, CALM1, CALM3, CALR, CANX, CAPRIN1, CAPZA1, CBX5, CCAR1, CCDC186, CCDC69, CCDC88A, CCND1, CCND2, CCNG2, CCNI, CCT2, CCT3, CCT4, CCT5, CCT6A, CCT7, CD164L2, CD48, CD5, CD63, CD79A, CD81, CD82, CD9, CDC37, CDC42SE2, CDH1, CDH3, CDHR1, CDKN2D, CDV3, CEBPD, CEBPZ, CENPS, CEP350, CFAP36, CFD, CFP, CHCHD10, CHCHD2, CHCHD5, CHD4, CHD6, CHKA, CHMP4B, CIAO2B, CIB1, CIITA, CKAP5, CKB, CLDND1, CLEC10A, CLEC12A, CLEC4A, CLINT1, CLK1, CLPTM1, CLTC, CMC1, CNN2, CNOT1, CNOT7, COA3, COL27A1, COL5A1, COPS9, COQ10B, COTL1, COX4I1, COX5A, COX5B, COX6A1, COX6B1, COX7A2, COX7A2L, COX7B, COXFA4, CPPED1, CREBBP, CRIP1, CSDE1, CSF3R, CSNK1G3, CST3, CTSC, CTSS, CTSZ, CUEDC2, CUL1, CWC22, CWC27, CXCL16, CXCL9, CYBB, CYC1, CYFIP1, CYLD, CYSTM1, DAPK1, DAPP1, DBNL, DCTN2, DDIT4, DDT, DDX10, DDX17, DDX23, DDX27, DDX5, DDX6, DEGS1, DENND1C, DENND3, DHX9, DKC1, DLGAP4, DNAJA1, DNAJA2, DNAJB4, DNAJC2, DNAJC7, DNASE1L3, DNLZ, DNMT1, DNMT3A, DOCK10, DPP4, DPYSL2, DTX1, DTX2, DUSP1, DUT, DYNC1H1, DYNC1I2, DYNC1LI1, DYNLL1, EBI3, ECE1, ECH1, EDF1, EEF1A1, EEF1B2, EEF1D, EEF1G, EEF2, EFHD2, EHBP1L1, EID1, EIF1, EIF2AK4, EIF2S3, EIF3A, EIF3D, EIF3E, EIF3G, EIF3H, EIF3I, EIF3L, EIF3M, EIF4A1, EIF4B, EIF4E, EIF4G2, EIF4G3, EIF4H, EIF5A, EIF5B, ELOA, ELOB, ELOC, EML4, ENO1, EPAS1, EPHA2, EPRS1, EPS15, EPSTI1, ERCC1, ERGIC3, ESCO1, ESRRA, ETV6, EVI2A, EWSR1, EXOC6, EYA3, F2RL2, FADD, FAS, FAU, FBL, FBXW11, FBXW7, FCER1A, FCER1G, FCGRT, FCRL3, FCRL4, FGD2, FGR, FIP1L1, FIS1, FKBP5, FKBP8, FLI1, FLNB, FLOT2, FMR1, FOS, FOXN3, FRMD4B, FRMD6, FSCN1, FTH1, FXR1, FXYD5, GABARAPL2, GADD45A, GALK1, GALNT1, GAPVD1, GATAD2A, GATD3, GDI2, GET3, GGA2, GGCT, GHITM, GLIPR1, GLIPR2, GLTP, GMPS, GNAI2, GNB1, GNG2, GNG5, GNLY, GOLGA4, GPATCH8, GPR15LG, GPR171, GPX4, GRSF1, GSN, GSTP1, GTF2A2, GTF2E2, GTF3C1, GUCY1A1, GYS1, H2AZ2, HACD4, HDAC2, HDGF, HERPUD1, HIF1A, HIKESHI, HLX, HMGA1, HMGN5, HNRNPA1, HNRNPA2B1, HNRNPA3, HNRNPAB, HNRNPC, HNRNPD, HNRNPDL, HNRNPH1, HNRNPH3, HNRNPK, HNRNPL, HNRNPM, HNRNPU, HP1BP3, HS6ST1, HSD17B11, HSDL2, HSF2BP, HSP90AA1, HSP90AB1, HSPA1A, HSPA5, HSPA8, HSPB1, HSPD1, HSPE1, HUWE1, IDH3G, IDO1, IER5L, IFI30, IFITM1, IGFLR1, IGSF6, IKZF1, IL1R1, IL1RN, IL21R, INPP4B, INPP5B, ISCU, ITGA4, ITGA5, ITGAD, ITGB2, ITM2B, ITM2C, ITPR2, JAK1, JAK2, JAK3, JARID2, JMJD1C, JPT1, JUN, KARS1, KAT8, KCNK12, KCNK16, KCNK17, KCNK6, KCTD20, KDM2A, KDM5C, KEAP1, KIRREL2, KMT2C, KRR1, LAMP3, LAP3, LARP1, LCN2, LCP1, LDB1, LDHB, LGALS9, LIMA1, LITAF, LMNB1, LMO4, LMTK2, LPIN2, LRPPRC, LRRFIP1, LRRK1, LSM5, LSP1, LTB4R, LUC7L3, LY96, LYAR, LYN, MACF1, MACROH2A1, MAD2L2, MAN1A1, MAP2K2, MAP3K14, MAP3K3, MAP3K7, MAP4K1, MARCKS, MARCKSL1, MATK, MATR3, MCFD2, MDH1, MDH2, MECP2, MED1, MED21, MED27, METAP2, METTL9, MEX3C, MFF, MGA, MICAL1, MICU1, MLF2, MMP9, MOB1B, MPHOSPH8, MPST, MRFAP1L1, MS4A8, MSH6, MSN, MT-CO1, MT-CO3, MT-ND1, MT-ND5, MTCH1, MTHFD1, MTHFS, MTMR12, MTPN, MVP, MXI1, MYCBP2, MYD88, MYH9, MYO1C, MYO1G, MYO5C, MYO9B, N4BP1, N4BP2, NAA15, NACA, NADK, NAGA, NAP1L1, NAPSA, NCF4, NCKAP1L, NCOA3, NCOR1, NCOR2, NDFIP2, NDUFA1, NDUFA10, NDUFA3, NDUFA7, NDUFAB1, NDUFB1, NDUFB10, NDUFB11, NDUFB5, NDUFB8, NDUFC2, NDUFS2, NDUFS5, NDUFS8, NDUFV2, NDUFV3, NECAP2, NFE2L2, NFKB1, NFKB2, NINJ1, NIPBL, NIPSNAP2, NLRP3, NME2, NMT1, NOD2, NONO, NOP10, NOP53, NOP56, NPAS2, NPC2, NPM1, NR4A1, NRDC, NRN1, NSA2, NSD1, NSRP1, NTNG2, NUB1, NUCKS1, NUCLEOLIN, NUDC, OLA1, OXCT1, P2RY10, PABPC1, PABPN1, PACSIN2, PAFAH1B1, PAK1IP1, PARVG, PAXBP1, PCDHAC2, PDGFA, PDGFB, PDIA6, PDK4, PEAK1, PFDN2, PFDN4, PFDN5, PGD, PGK1, PHB2, PHPT1, PIM1, PIM3, PIN1, PITPNB, PKIB, PKN1, PLA2G5, PLAGL1, PLAU, PLEKHM2, PLIN2, PLXNC1, PNISR, PNN, PNP, PNRC1, POLA2, POLR1D, POLR2L, POMP, PPA1, PPFIA1, PPFIBP1, PPIB, PPIG, PPP1R14A, PPP1R14B, PPP2CA, PPP2R5C, PPP4C, PPT1, PRDX1, PRELID3B, PREX1, PRKCB, PRMT1, PRP4K, PRPF38B, PRPF40A, PRPF6, PRRC2C, PSAP, PSIP1, PSMB1, PSMB4, PSMB8, PSMB9, PSMC1, PSMC3, PSMD8, PSMG4, PSPH, PSTPIP2, PTAFR, PTGDR2, PTGES3, PTMS, PTP4A2, PTPN1, PTPN12, PTPN22, PTPN6, PTPRCAP, PWP1, RAB10, RAB6A, RAB8B, RAB9A, RAC2, RACK1, RAD50, RALBP1, RALY, RAN, RANBP1, RAP1A, RARA, RBBP4, RBCK1, RBM22, RBM25, RBM27, RBM39, RBX1, RCC2, RELB, REPS1, REST, RETN, REX1BD, REXO2, RGS1, RGS10, RILPL2, RNASE6, RNF135, RNF144B, RNF19A, RNPS1, ROMO1, RPA3, RRBP1, RSF1, RSL1D1, RTN3, RTRAF, RUNX2, S100A11, S1PR5, SAFB, SAMHD1, SAMM50, SBNO1, SBNO2, SCAND1, SCN3A, SDHB, SEC61B, SELENOP, SELPLG, SEMA4A, SENP6, SERBP1, SERPINB1, SERPINB6, SERPINE1, SESN3, SET, SETX, SF3B1, SF3B2, SF3B5, SFPQ, SGK1, SH3BGRL3, SHPRH, SIRPA, SLA, SLAMF8, SLC15A4, SLC20A1, SLC25A3, SLC25A5, SLC25A6, SLC2A1, SLC2A3, SLC49A4, SLIRP, SLK, SMAP2, SMARCA5, SMARCC1, SMC3, SMC5, SMG1, SNCA, SNRNP200, SNRPC, SNRPD2, SNU13, SNUPN, SNX20, SNX24, SNX27, SNX5, SOD1, SOD2, SON, SORL1, SOX4, SPAG9, SPCS2, SPCS3, SPN, SPRYD3, SREBF2, SREK1, SREK1IP1, SRI, SRRM1, SRRM2, SRSF10, SRSF9, SSR2, SSR4, SSRP1, SSU72, ST13, ST6GAL1, STAT1, STING1, STK17A, STK40, STUB1, SUB1, SUCLG1, SUCNR1, SUCO, SUMO2, SWAP70, SYNGR2, TACC1, TAF15, TAF2, TAGLN2, TANK, TAOK3, TAP2, TAPBP, TARBP2, TBC1D15, TBL1XR1, TCF20, TCF4, TCIRG1, TERF1, TERF2IP, TEX12, TFCP2, THRAP3, TIMCC, TLE4, TM4SF5, TM6SF1, TMA7, TMBIM6, TMED9, TMEM126A, TMEM131, TMEM131L, TMEM14C, TMEM170A, TMEM219, TMEM256, TMSB4X, TNFRSF10D, TNFRSF13C, TNFRSF21, TNFSF13B, TNNI2, TOMM20, TOMM7, TOMM70, TOP2B, TOR1AIP1, TP53, TPM3, TRABD, TRAFD1, TRAPPC5, TRIM28, TRIP12, TRMT112, TSC22D1, TSC22D3, TSPAN3, TSPAN33, TSPO, TTF1, TTLL1, TUBA1A, TUBA1B, TUBB, TUBB4A, TVP23A, TXN, TXNRD1, U2AF1, UBA52, UBB, UBD, UBE2H, UBR5, UBTF, UCP2, UFC1, UNC119, UNC93B1, UPF2, UQCR10, UQCRB, UQCRH, UQCRQ, USF2, USP15, USP18, USP22, USP34, USP9X, UTP14A, UTP6, UTRN, UXT, VAMP5, VCP, VDAC2, VEGFB, VIM, VSIG10L, VSIG2, VTI1B, WAPL, WARS1, WDFY2, WDR3, WDR41, WDR74, WNK1, XDH, XPO1, XXYLT1, YWHAE, ZBTB18, ZC3H10, ZC3H18, ZFAND2A, ZFAND6, ZFC3H1, ZFP36, ZFP64, ZMIZ1, ZMIZ2, ZNF106, ZNF292, ZNF296, ZNF326, ZNF362, ZNF366, ZNF385A, ZNF609, ZNF638, ZNF706, ZNRF1, ZP3, ZRANB1, ZYX
